Paper: PMC13632718
Gene lists read by software from the paper's tables and supplementary files (Rummagene). Names were converted to human gene symbols, whatever the organism studied; row order is not kept.

Column: sciadv.aei3175_sm.pdf-1-BTN3A2
Genes (44): CCL4 DLGAP5 TMT1A RPL32 CDK1 RPS27A RPS29 CD79A CDC20 RTKN2 TPX2 IFIT1 FOXP3 PLEK GZMK HDAC9 CCNA2 TMSB10 PLK1 GCNT4 CDCA8 ASPM CXCR5 RPS27 CCNB2 CD86 RPL9 CENPF PLXNA2 RPL34 RPL13 KIFC1 FCRL3 RPL30 CCNB1 HJURP HMMR BIRC5 SMIM43 CDKN3 RPL18 EOMES TROAP P2RY14

Column: sciadv.aei3175_sm.pdf-3-ISG15
Genes (8): IFIT1 STAT1 IFI6 RSAD2 OAS1 HERC5 IRF7 LY6E
